Paper: PMC5192070
Source: Rummagene, which extracts columns of genes from supplementary tables. Genes are given as human symbols even where the study used another organism, and not in the table's order.

Column: emm2016107x7.docx-1-Symbol
Caption: Click here for additional data file
Genes (17): SPARCL1, SCD, MRPS12, MRPS16, FGA, CYP3A4, IGFBP1, AMACR, AQP9, BAMBI, SAA1, GLUL, H1-0, SLC25A3, ADH6, CREG1, ANGPTL3

Column: emm2016107x7.docx-2-Symbol
Caption: Click here for additional data file
Genes (34): HMGCS2, DUSP1, TMEM176A, DCN, FGB, TF, ENY2, PRG4, VNN1, HP, A2M, IGFBP1, SERPINA1, FGG, FGL1, ITPK1, SERPINA3, KRT18, NNMT, PCK1, ALB, ATP5F1A, FBP1, ALDOB, FGA, C9, C5, CLU, SDS, HSD17B6, C3, HLA-DRA, CP, RPL31
